Source: Rummagene, which extracts columns of genes from supplementary tables. Genes are given as human symbols even where the study used another organism, and not in the table's order.

Genes (52): EPHA2, FGF9, BAMBI, CDH12, WNT7B, SPRY2, EFNB2, TCF7, ITGA2, SEMA4D, GNG13, FRK, WIF1, PCDH11X, LEF1, FGFR4, LGR5, CD74, CXCR4, VAV3, DACT2, HELLS, FGF20, IGFBP7, BIRC3, STRA6, PRKCD, PRKCA, IGFBP6, TUBB1, CRABP2, RGS16, CTNNAL1, KCNJ5, EPHA7, BMP2, CORIN, ADCY8, EPHA4, CD320, IHH, CCN2, TGFB2, AMHR2, SPRY4, PTCH2, RASGRP3, ITGA6, TTN, RAP1GAP, FGF1, BMP7
Column: elife-26575-supp1.xlsx-Signalling-EGF
Caption: which 54% (20/37) had previously been characterized as expressed in mouse tips (Figure 2J; **Supplementary files 1**)  Transcription factors and signalling molecules differentially expressed in human tip versus stalk (related to Figure 2F–L).DOI: http://dx.doi.org/10.7554/eLife.26575.045

Genes (51): CCN2, CDH12, TCF7, IGFBP6, EPHA7, AMHR2, EPHA2, ITGA6, CORIN, PRKCD, BMP7, PRKCA, FGFR4, GNG13, SEMA4D, CXCR4, TGFB2, FGF1, IGFBP7, PTCH2, EPHA4, LGR5, EFNB2, PCDH11X, BIRC3, ADCY8, HELLS, KCNJ5, FRK, RGS16, CD320, LEF1, VAV3, BAMBI, FGF20, DACT2, SPRY4, WNT7B, TUBB1, SPRY2, FGF9, WIF1, RASGRP3, BMP2, CTNNAL1, ITGA2, CD74, RAP1GAP, IHH, CRABP2, TTN
Column: elife-26575-supp1.xlsx-Signalling-Unnamed_1

Genes (140): WNT5B, SHANK1, PRKCE, PREX2, GRIK2, SLIT1, IRAK3, NFATC4, DBH, FSTL5, GNG12, HHIP, PLXNA4, DUSP4, FSTL3, PLCB2, TCF7L2, HES4, TLL1, LNX1, UNC5C, CHRNA3, IL1RAP, PZP, WNT11, RGS2, SEMA3D, BMPR1B, UNC13C, DUSP10, RGL1, FOXO1, CDH23, ROBO1, BMP5, TOX3, GARNL3, EDN3, LRIG1, LGR4, ITGA4, IL17B, BACE2, GSN, PYGL, IGF1, CELSR1, FGF7, ETS1, EPHB1, GRIK3, OXTR, OPRK1, PAK5, SYNJ1, EPHA3, IGFBP5, VAMP1, RET, HES6, MYC, CFLAR, BMP3, GNAO1, SFRP1, PERP, PCSK1, SFRP2, DUSP26, CD3G, ACVRL1, NRP1, TGFB1I1, TEK, FOXF2, CD82, ROBO2, TP63, FST, ITGA1, WNT2B, TMEM47, FGF12, RARB, HEYL, GDF15, RORA, WNT5A, EDNRB, HGF, MAPK10, DCLK1, AKT3, RYR2, PDGFRA, MEF2C, FSTL1, PDGFD, DLL4, SLC1A3, NUMBL, CHRNA2, PCSK2, WNT4, WNT3, CHRNB4, NGFR, DAB1, SEMA3A, PAK3, GRM8, SNAP25, PLCB1, DCLK2, GADD45B, PLXNA2, DUSP8, IL6ST, RRAS, KREMEN1, RGS4, RHOJ, A2M, ADCY5, TNC, TRIM3, ERN1, CPT1C, CRH, ERBB4, PCDHB10, PRKCH, BCHE, NEURL1, IL11RA, FOXF1, RYR3, IL21R, ADCY7, NRG2
Column: elife-26575-supp1.xlsx-Signalling-Unnamed_7

Genes (141): IL21R, EPHA3, ROBO1, FSTL5, ERBB4, OXTR, OPRK1, NEURL1, DUSP26, EPHB1, NFATC4, FSTL1, PRKCH, GRIK2, PLXNA4, DAB1, ITGA1, CPT1C, FOXF2, WNT2B, GNAO1, BMPR1B, PAK3, FGF7, PLCB1, IL1RAP, RORA, TRIM3, IL6ST, CHRNA3, BACE2, NRP1, PCDHB10, HES6, CRH, MEF2C, SLC1A3, IL17B, GRIK3, PCSK1, UNC13C, SEMA3A, KREMEN1, IGF1, CFLAR, UNC5C, TOX3, CDH23, DLL4, ETS1, TNC, EDN3, RGL1, MAPK10, FSTL3, FOXO1, RYR2, TCF7L2, BMP3, NUMBL, FOXF1, A2M, CD3G, SHANK1, PRKCE, HHIP, DUSP4, RRAS, IL11RA, RET, SYNJ1, GSN, WNT11, IGFBP5, BMP5, ITGB3, ERN1, CELSR1, RHOJ, TGFB1I1, HGF, RGS2, FST, GRM8, PAK5, DUSP8, DCLK1, PCSK2, WNT5A, WNT3, DCLK2, ADCY7, GARNL3, TP63, BCHE, ROBO2, PDGFRA, LGR4, PLXNA2, RARB, VAMP1, ACVRL1, ITGA4, SEMA3D, GADD45B, RYR3, CHRNA2, PZP, GNG12, GDF15, PERP, RGS4, CD82, IRAK3, SFRP1, HES4, PDGFD, TEK, WNT4, PLCB2, SFRP2, AKT3, WNT5B, PREX2, PYGL, TLL1, ADCY5, FGF12, NGFR, MYC, DBH, DUSP10, SLIT1, EDNRB, NRG2, SNAP25, LNX1, CHRNB4, TMEM47, HEYL, LRIG1
Column: elife-26575-supp1.xlsx-Signalling-Unnamed_8

Genes (475): GNB2, CELSR2, PAK2, TGFBRAP1, AKT2, SOS2, APP, GNAS, GNA11, CREM, SOCS5, GABBR1, VAMP3, TGFBR2, CISH, CASP9, MAPKAPK2, IGF2, IGF2BP3, PCDH11Y, TBK1, ADCY6, WNK1, CDH1, SYT2, CLTC, AKAP9, IFNAR2, DUSP7, SOCS3, CYTH2, NOTCH1, RIPK2, JAK3, CSNK2B, HSH2D, MAP3K7, ERBB2, F2RL3, MYD88, SYNGAP1, RHOF, TSC1, DLG4, DVL3, GNAQ, IRS1, FLT1, CDK1, PHLDB2, VEGFA, RALA, CPT1B, GRK3, CREB3, MDM4, JAK1, CAPN5, F3, MAPK13, OPHN1, PIP5K1A, ANGPT1, CDH3, DUSP16, AFDN, FGF13, DCP1B, ATF7, SRC, RASGRP1, TRAF6, SIPA1L1, CREB1, ARRB1, IFNAR1, ARHGEF11, IRAK1, IL17D, PCDH9, HOMER3, SMAD1, GRINA, PLXNB1, PIK3C2A, SMAD5, GRIN2A, TLR10, GNG7, PDCL, TNFRSF1A, RAP1GAP2, SH3BP4, PICK1, PRKCZ, RASGRP4, RPS6KB2, GRIN3B, GPSM2, JUND, ELK4, DUSP1, TIRAP, FURIN, IFNGR2, CALM2, PCP2, YES1, BLNK, CDH24, NET1, FGF18, NUMB, VAMP2, PDE6B, TGFBR3, SPRY3, SNX25, TGFB1, HRH4, NFKB1, NRAS, DISP1, PCSK6, GNAI1, CREBBP, RPS6KA2, STAT3, MAPK8, GRIA4, EDNRA, INS-IGF2, SMO, STX1A, RALB, RHEB, FAT3, JAG1, TLR7, SHH, NOS1, HES1, PLXNA3, VAMP8, ELK1, DVL1, NSF, ACVR1B, ECE2, F2R, BAG4, NFAT5, GRK4, STX2, STXBP1, GPSM3, RELA, SLA2, VEGFB, RGS12, PSEN2, STK11, KRAS, CAPNS1, IKBKB, ELK3, ADRA2A, GRK6, RARG, FAT4, AP2A1, PLCB4, ABR, BMP6, MPP1, RAP1A, SHANK2, NFKBIA, CPT1A, NLK, INSR, ADCY1, RAI1, PIK3CD, CRABP2, CNR1, BMPR2, RHOB, TGFBR1, NOS3, F5, GRB2, MAP3K4, CHP2, PLXNA1, DOK1, GNAI3, PRKCI, TOB2, CHRNA5, E2F3, CAPN12, ADAM17, GNB4, SPRY1, DNAJC25, ARHGAP1, MST1, PER3, CALM3, FRS3, BMP4, FGF5, FGF11, GNG5, STAT6, DUSP3, NECTIN1, SHC1, RRAS2, BCR, CALM1, EFNA5, PDE6A, ANGPT2, RALGDS, ARRB2, RAB28, CSNK2A2, HRAS, STAT5A, GNAL, CHRNB1, FZD2, EFNB1, FYN, EDN1, PIK3C2B, MAPK1, RAP1B, FGFR1, PCDH17, CDC42, HTR2B, ECE1, EPHA6, CCL22, JUN, EPHA1, TXN, SOCS6, IGF2R, PER2, MAPKAPK5, SPHK2, NFKB2, CBL, DUSP18, SLIT2, MRAS, SNX13, PLD2, BTRC, HTT, CSNK1G3, LPXN, PDPK1, ERBB3, TOB1, RAP2A, FAT1, CAPN1, PHLDB1, IGFBP4, B2M, BMP8B, CCM2, CLTB, PDGFA, ARHGEF1, IFNGR1, SMAD6, RAP2C, PCDHB5, MAPK3, CTNNB1, RHOA, CAPN10, STX3, PSEN1, ARHGEF2, PDGFRL, SOS1, TICAM1, SOCS1, STX7, NFATC3, PIP5K1C, CSNK1G1, DNAJC27, CLTCL1, IGF1R, ADRA1A, EFNA3, PRKAG1, FGFR3, PXN, ARHGEF3, MAP2K1, ACVR1, EGFR, CD80, STAT5B, IL4R, MAPKAPK3, CYFIP2, PIK3C3, RAC1, BMP1, EP300, NOTCH2, PLEKHG5, RAF1, PTAFR, NTN4, GDF11, TNFRSF10D, ADAM10, BRAF, CHUK, CSNK1A1, PRKAG2, PCDH1, MAPK7, NOTCH3, ARAF, CHRM3, MADD, TGFB3, AP2A2, GNB5, ATF2, RPS6KA6, ARHGEF18, CSNK2A1, IL1R1, YWHAE, PCSK5, ZFYVE9, SNAP29, EPHA10, PIK3CB, RPS6KB1, RBPJ, FRMD5, PIK3R2, ATM, RSPO1, MAP2K2, ACAP3, IGFBP3, GPSM1, IGFBPL1, STAT2, SYN1, JAK2, SMAD7, RIT1, HES2, GNB3, CELSR3, JUP, FRMD4B, RHOC, CBLB, SMAD3, DLC1, ACVR2A, IL10, EPHB4, CHKB, IRAK4, RPS6KA3, VAV2, TIAM2, RIPK1, SMAD2, RGS19, GIN1, SMG1, PLEKHG6, SMAD9, HOMER1, FGF2, JMJD7-PLA2G4B, FAF1, NEO1, RFNG, INHBB, GSK3A, TRAF2, DUSP19, RB1, SOCS4, SNAP23, GRK2, PCDHA9, IGF2BP1, IRS2, REL, TNFRSF10B, ITGB1, MTOR, ACVR2B, DVL2, DUSP22, GRM6, GNB1, PTEN, CSNK1G2, CCNG2, PIK3R3, ADCY3, RAP2B, GRK5, TUBB, IL6R, RPS6KA1, GSK3B, PHKG2, ELP1, RXRA, WNK3, ARHGEF12, MAP2K6, GNAI2, IGF2BP2, FBXW11, CCNL2, VTI1A, UNC5B, EPHB2, RHOD, EPHB3, TSC2, FGFR2, PYGB, NFKBIL1, PIK3R1, PLCB3, PCDHB10, TLR6, SEMA4D, CSNK1E, RARA, IL13RA1, RHOQ, FRS2, MAP2K3, AKT1, CCR6, ADCY9, IGFBP2, MAPK14, GNG4, RALGAPA1, PER1, PIK3CA, SUFU, GRIK5, SMAD4, CSNK1D, RGS3, MAPK9, PPARD
Column: elife-26575-supp1.xlsx-Signalling-Unnamed_14

Genes (495): SHC1, GNB1, PLXNB1, SOS2, GNAL, ELK3, JAG1, VAMP3, VTI1A, UNC5B, DISP1, CYTH2, SMG1, EFNA3, FRMD4B, EPHB2, JUN, PSEN1, AFDN, RSPO1, GRINA, MST1, SLA2, APP, IFNGR1, DNAJC25, TGFBR3, PDE6A, TGFB3, DUSP19, FLT1, MAPK13, NECTIN1, MADD, PLEKHG6, CAPN10, RAI1, GPSM3, CREB1, PXN, CSNK2A2, IGFBP2, ELP1, PIK3CA, RAP2C, TXN, HRH4, RB1, DUSP22, MAPKAPK2, SMO, AP2A2, GPSM1, SIPA1L1, DUSP1, FRS3, GRK4, CCM2, RGS12, ANGPT2, FBXW11, FAT4, CBLB, FGF13, SOCS3, AKAP9, FRMD5, GRK3, RBPJ, RAP2A, CSNK1E, PDCL, EFNA4, TBK1, SYN1, SUFU, WNK3, GNG5, EPHB4, DNAJC27, GNAI1, STX2, TIAM2, SLIT2, ADAM17, ADRA2A, CCNG2, ANGPT1, TGFBR2, TGFBR1, TSC2, CHP2, NEO1, RGL2, SOCS7, FAT1, IL10, RHOB, GNB5, LPXN, PCDHGB3, RHEB, BMPR2, SRC, SOCS6, SYT2, STAT5B, BMP6, RELA, F2R, RHOC, TRAF6, PDGFA, KRAS, GABBR1, DVL2, ATF2, PER2, MAPK9, IL10RB, ATM, RAP2B, DUSP7, TUBB3, CRABP2, GNG4, DOK1, VAMP8, RAC1, CISH, NET1, ABR, PCSK5, DUSP16, JUND, CREM, IFNAR2, GRIK5, SPHK2, CNR1, DVL3, GNG10, MAP2K3, CSNK2B, RHOA, GRIN2A, ADCY9, GRIN3B, CLTC, F5, IRS2, E2F3, STAT6, ARHGEF2, PCDH9, TLR7, IGF2R, BRAF, STAT2, SOS1, IGF2BP1, PICK1, CAPN12, PIK3C2A, REL, TOB2, PLCXD2, ARHGEF1, GNG7, MDM4, RHOD, HES1, TUBB, RPS6KA3, CAPN5, STX7, TIRAP, JMJD7, MYD88, SNX25, PCP2, GNB3, MAPKAPK5, PYGB, MAPK14, PHLDB2, CLTCL1, PRKAG1, ACVR1, BMP1, GSK3A, RPS6KA1, RARG, CELSR2, PCDHB5, CDH24, GRK5, HRAS, ARHGAP1, BTRC, PLA2G4B, ARRB1, RIPK1, STXBP1, SHANK2, LY6G5B, GRM6, FURIN, STAT5A, SLC26A6, GSK3B, NFAT5, RPS6KA2, SOCS1, GRB2, CHUK, RASGRP4, GNAI2, JAK1, SPIB, GDF11, SOCS4, SMAD6, PDGFRL, ELK4, HES2, FYN, CCR6, GNAS, ADCY1, CHRNB1, PHKG2, MAP2K1, PLXNA3, STX3, SHANK3, SNAP29, PTAFR, NOTCH3, RRAS2, PLXNA1, ECE1, TICAM1, MAP3K7, RPS6KB1, CSNK1G1, PLCB4, SNX13, INSR, JAK3, TSC1, FGFR1, F2RL3, FAT3, IGF2, ERBB3, GPSM2, NUMB, EDN1, NRAS, STX1A, PIP5K1A, ADRA1A, RXRB, YWHAE, SMAD9, SYNGAP1, ACVR1B, MAPK8, CHRNA5, IL4R, PRKCI, CALM3, NFKBIL1, PIK3CB, SMAD3, GNAQ, PLCB3, DLC1, ITGB1, PPARD, NFKB1, ZFYVE9, MAPKAPK3, TNFRSF10B, CPT1A, CREBBP, ARRB2, RIPK2, FZD2, JAK2, EFNB1, NLK, IFNGR2, PDE6B, RIT1, NTN4, YES1, DLG4, NOTCH2, SHH, MAPK3, SOCS5, CDH1, RALGDS, SPRY1, RAP1B, EDNRA, BLNK, PIK3R2, NOS3, IGFBP3, PIK3C2B, HOMER1, RAF1, TNFRSF1A, STAT3, CYFIP2, SMAD2, RALB, SNAP23, HOMER3, EPHB3, MAPK7, TNFRSF10D, INHBB, ECE2, SPRY3, TLR10, STK11, FAF1, ADCY3, FGF5, PCDHA9, IGFBPL1, DUSP18, ARHGEF3, RARA, ADCY6, CALM2, RHOQ, CBL, RGS19, CD80, GNAI3, IRAK4, PCDHGA8, CREB3, SEMA4D, IL17D, PCDH1, HTR2B, SMAD1, CLTB, GRK2, RHOF, PCDH17, EP300, ACAP3, RPS6KA6, SMAD4, F3, JUP, MAP2K6, BAG4, PLEKHG5, OPHN1, DUSP14, IGF1R, MPP1, CTNNB1, PCDHB9, HTT, NFKBIA, CDK1, RASGRP1, WNK1, MAP3K4, NFKB2, PCDH11Y, IL13RA1, VEGFA, IRS1, NSF, PIK3C3, BCR, GRK6, FGF18, MTOR, PAK2, RGS3, PHLDB1, ATF6B, NOTCH1, PIK3R1, ERBB2, EPHA10, CPT1B, TLR6, PRKAG2, CSNK1A1, FGFR3, CSNK1D, CCL5, EGFR, ACVR2A, ARHGEF18, TGFB1, GRIA4, ARHGEF12, RPS6KB2, AKT1, CSNK1G2, HSH2D, IRAK1, ARHGEF11, IL1R1, RAP1GAP2, RFNG, EPHA6, PIK3R3, FGF2, ACVR2B, TOB1, CHRM3, EPHA1, MAP2K2, ARAF, PCSK6, FGFR2, ATF7, CYFIP1, NFATC3, CSNK1G3, PSEN2, EFNA5, CAPN1, PER3, CDH3, MAPK1, CCL22, RXRA, IFNAR1, RAB28, VAMP2, GNB2, B2M, CDC42, MRAS, PDPK1, SMAD5, CSNK2A1, DCP1A, RALA, IGF2BP2, NOS1, PTEN, PLD2, ELK1, GIN1, AKT2, CALM1, IGF2BP3, IKBKB, IL6R, GNB4, CASP9, RALGAPA1, BMP4, DCP1B, IGFBP4, PIP5K1C, PER1, VAV2, RAP1A, GNA11, BMP8B, SRGAP2, PIK3CD, FRS2, ADAM10, PRKCZ, AP2A1, DUSP3, LYN, SH3BP4, CCNL2, CAPNS1, VEGFB, FGF11, CHKB, SMAD7, TGFBRAP1, TRAF2, DVL1
Column: elife-26575-supp1.xlsx-Signalling-Unnamed_15

Genes (34): TCF7, SOX9, TGIF1, IRX1, IRX6, ETV4, HMGA2, LEF1, MYCN, NFE2, MSX2, ID3, NPAS2, RFX6, MEIS2, E2F8, ZNF319, IRX5, ID1, MYBL2, GATA6, TFB1M, SP5, ETV1, ETS2, KLF15, E2F1, NFE2L3, ARID3B, ZNF98, HMGA1, ELF5, SALL4, ID2
Column: elife-26575-supp1.xlsx-TF-SUPPLEMENTAL_TABLE_1_transcription_factors_and_signalling_molecules_differentially_expressed_in_human_tip_versus_stalk

Genes (38): TGIF1, IRX5, LEF1, NFE2, SOX9, ID1, HMGA1, NFE2L3, ETV5, CEBPA, ARID3B, ID3, MEIS2, HNF1B, IRX6, NPAS2, SALL4, E2F8, ETV4, GATA6, SP5, MSX2, ID2, MYBL2, ETS2, MYCN, ETV1, HMGA2, ZNF98, IRX1, ZNF492, TCF7, ZNF319, KLF15, ELF5, RFX6, E2F1, TFB1M
Column: elife-26575-supp1.xlsx-TF-Unnamed_1

Genes (127): BNC1, ZBTB20, PRDM6, RUNX1, TCF12, LMO4, ZNF383, MEIS3, HOXA5, CREB5, MYT1, NR2F1, ZNF536, NFIC, CAVIN2, THRA, FOXO1, PBX3, THRB, DLX1, EHF, KLF5, NPAS3, KLF6, TCF21, TSHZ3, ASCL1, ZNF579, SOX21, NFIA, FHL3, HIC1, MITF, ZEB1, HOXA3, NFATC4, TBX2, TBX4, BNC2, TCF4, CBX4, KLF4, GATA5, HOXC4, TFCP2L1, ZBTB7C, FOSL2, ZNF302, TSHZ2, NFATC1, INSM1, HOXA4, MYC, CBX6, TBX5, ZNF211, TCF7L2, PLAGL1, HES4, FOXF1, GRHL1, CREB3L1, RORA, HOXA2, ZNF25, ZNF521, NR3C1, NFIX, SOX2, TOX3, SP6, SCAND1, FHL2, HEYL, HOXB5, HOXB2, HAND2, MEIS1, PLAG1, ZNF385B, SETBP1, BCL6, LDB2, GLIS3, MYOCD, POU2F2, SNAI2, ETS1, MEF2C, BACH2, HES6, ZNF230, ZFP36L2, ZFPM2, MECOM, ZNF34, LMO3, TFAP2C, PROX1, ZFP36L1, CASZ1, ETV3, KLF11, OSR1, MEOX2, HIVEP3, ZEB2, TBX3, TBX1, LHX6, PHOX2B, PPARGC1A, NFIB, MAFB, IFI16, FOXF2, TSHZ1, FHL1, ZFHX4, ZMAT4, HIF3A, HOXB4, MAF, TLE1, RUNX1T1, ZNF584, ZNF467
Column: elife-26575-supp1.xlsx-TF-Unnamed_7

Genes (128): HIC1, MEIS3, ZEB1, ZNF579, KLF11, HES4, ZNF34, CBX4, BNC1, BNC2, ZFHX4, FOXO1, FOSL2, ZBTB20, HOXA2, SP6, TP63, ZMAT4, PLAGL1, NFIC, TCF7L2, MECOM, TSHZ2, MAFB, HOXB4, SOX21, PPARGC1A, ZNF467, SOX2, FHL1, ETS1, NFIA, LMO3, ZNF536, TOX3, TLE1, MAF, KLF4, NFIX, PHOX2B, ASCL1, GLIS3, ZNF230, CBX6, HEYL, RORA, SCAND1, LHX6, ZFP36L2, NR2F1, HOXA4, TBX5, KLF6, LDB2, HOXC4, MITF, LMO4, HOXA3, ZNF324B, ZNF521, FHL2, CASZ1, ZFP36L1, MYT1, HOXB2, DLX1, ZFPM2, TSHZ3, TCF12, MEF2C, RUNX1T1, TBX4, THRA, ZNF25, TBX1, HAND2, MYOCD, MYC, KLF5, FOXF1, BCL6, POU2F2, EHF, TCF4, CREB5, OSR1, ZNF385B, NFATC4, TBX2, ZNF302, HES6, IFI16, BACH2, TFAP2C, HIF3A, PLAG1, RUNX1, SETBP1, TFCP2L1, THRB, TBX3, SNAI2, NR3C1, TCF21, NFIB, NPAS3, FHL3, GATA5, PRDM6, HOXA5, HIVEP3, TSHZ1, PBX3, ZNF211, CAVIN2, INSM1, GRHL1, ETV3, MEIS1, FOXF2, ZEB2, PROX1, ZNF383, MEOX2, CREB3L1, HOXB5, NFATC1, ZBTB7C
Column: elife-26575-supp1.xlsx-TF-Unnamed_8

Genes (807): ZNF382, ZNF354B, ZNF763, IKZF4, ZZZ3, TAF6, HLTF, TBX19, ZNF83, ZNF121, ZFP3, PHF1, CREBBP, FOXK1, ZNF154, ZNF562, ZNF426, CNBP, BMAL1, ZNF597, ZNF610, ZNF630, ZNF619, ZFP30, ZNF28, RARG, ZNF551, SOX4, ZFP28, ARNT, ZNF66, ZNF441, FIZ1, MEF2A, ZRANB3, ZNF22, ZNF627, NAB2, BCL11A, ZNF92, ZSCAN29, ZFP90, ZNF317, SIX4, IRF9, KLF7, ZNF184, ZNF232, NCOA1, MDFI, ZNF664, ZNF616, ZNF331, FOXO4, NFYB, CITED2, HIF1AN, ZNF624, RNF2, ZBTB24, ZBTB35, ZNF268, TCF20, SOX13, ZNF529, PHTF2, ZNF385D, ZNF222, PBX4, LMX1B, ZSCAN21, ZFPL1, ZNF714, ZNF114, IKZF3, WDHD1, RNF11, ZNF660, HTATSF1, ZNF615, CRTC2, ZNF574, MLXIP, ZNF169, ZSCAN22, ZFX, NR1H2, ZNF419, ZNF398, RFX3, ZNF813, CEBPZ, ZNF565, ZNF653, ZNF614, ZNF177, GTF3C3, ZNF85, HIF1A, ZNF45, SOX5, PHF6, ZNF621, HES2, RBBP4, ZNF91, MGA, SP3, NCOR1, ZNF433, ZNF32, ZBTB2, ZNF461, ZNF443, GPN1, ZNF808, BBX, KLF16, ZNF546, ANKZF1, MAFG, SMAD9, ZNF281, JUND, ZC3HAV1, PHTF1, ZNF514, ZNF582, ZNF547, ZNF518B, TFDP1, ZNF471, TCF7L1, ZNF483, ZNF251, AFF1, ZNF552, ZNF689, ZMYND11, GABPB1, PER1, HMGN1, ZNF594, ZNF580, ZNF789, ZCRB1, MXD3, TLE2, ZNF577, IRX2, ZNF347, BCL11B, SMAD1, SP1, GTF2E2, FOXK2, NR6A1, FOXN2, FOXN3, TAF1, ZNF444, SLIT2, ZNF654, ZNF440, ZNF26, PHF12, ELK3, ZNF385C, GLI2, ZNF587, PREB, PHOX2A, ATF1, ZNF175, RFX7, ZNF557, ZBTB1, ZBTB46, FOXM1, ZNF197, ZNF777, ZNF346, ZNF701, ZNF716, ZNF43, ZNF827, ZNF567, ZNF395, FOXL1, MTF1, AFF3, E2F2, HMGN4, ZNF669, RNF185, ZFYVE27, RNF25, MXD4, ZNF214, NFRKB, UBP1, ASCC3, STAT5B, HOXA6, ZNF568, ZNF672, IKZF5, HES1, ZXDA, TCFL5, NRIP3, CEBPB, ZNF410, ZNF354A, ZNF485, ZFP2, ZNF829, ZNF226, TAF1L, ZNF335, ATF2, ZNF501, ZNF671, TCF3, ZNF780A, SMAD6, ZKSCAN1, SATB1, ESRRA, KLF8, ZNF675, ZNF423, HELZ, ZNF221, MAX, ZBTB48, ZBTB37, STAT5A, NR1H3, GTF2F1, ZFP42, LHX4, ZBTB45, USF1, ZNF415, ZBTB5, TAF10, ZNF256, ZNF189, PHF11, ZNF80, ZNF81, GTF2A1, ZBTB33, TFB2M, MAML1, ZNF646, RNF166, ZBTB25, ZNF527, ZNF99, IRF1, ZNF791, ZNF274, ZNF682, ZNF549, GTF2A2, ZBTB3, ZNF283, ZNF607, ZNF280C, GTF2B, ZFY, ILF2, ZNF75A, ZNF526, ZNF320, TFCP2, RAI1, ZNF677, ZNF862, EP300, HNF1A, ZNF77, ZNF470, ZNF205, AFF2, ZNF101, YAP1, PHRF1, EP400, ZNF793, E2F5, ZNF277, CRTC3, RLIM, TAF5, SOX11, ZNF71, GTF2F2, GLIS2, ZNF774, ZC3H3, MED27, ZNF696, FOXA1, ZNF138, NRF1, CTCF, MZF1, TFE3, ZBTB6, MYCBP, ZNF493, ZNF254, ZNF740, ZNF764, FOXJ1, ZNF462, ZMYND19, ZNF510, MEF2D, FBH1, ZNF425, ZNF581, ZNF146, NRIP2, SALL2, DLX3, NFATC2, ZNF586, SOX7, ZRANB2, ZNF497, ZNF662, ZNF134, MXD1, FUBP1, PHF14, ZNF680, ZFYVE19, ZNF438, REST, STAT6, ZNF782, ZNF599, NR2C2, ZNF358, ZNF528, ZNF292, ZNF148, ZNF391, ZNF570, ZNF454, NR2C1, IRF3, ZNF585A, ZNF506, RBAK, GATAD1, ZNF287, TGIF2, STAT1, ZFP64, ZNRF1, NR3C2, ZNF544, ZNF480, MRTFB, ZNF500, IRF6, ZUP1, ZNF404, ZSCAN20, SIN3B, ZBTB17, ZNF79, ZBTB7A, ZNF84, GABPB2, CEBPD, DHX40, ZBTB12, GMEB1, SP2, ZNF354C, ZNF341, ZNF566, TFAP4, ZNF429, FOXH1, ZNF140, ZNF74, ZNF14, ZNF649, ZNRF2, ATF7, PBX1, ZNF596, USF2, POU6F1, ZNF641, RFX1, ZNF141, ZNF548, NKX2-1, TOX4, ZNF35, ZNF516, ZNF691, SIN3A, ZNF69, JUN, YY1, REPIN1, ZNF212, ZNF600, ZNF555, ZBTB4, ZNF286A, ZNF384, ZNF606, ZNF133, ZNF76, MYBL1, ZNF667, PHF10, ZNF124, ZNF530, NR1D1, RNF14, ZNF805, ZNF250, ZBTB40, HIVEP2, EGR1, ZNF324, ZNF202, ZNF445, MDFIC, CBX3, ZNF700, MAFK, GATAD2B, JDP2, ZNF7, NFAT5, ZNF155, NFATC3, ZNF273, SLTM, HSF2, ZNF473, ZNF708, PHF19, PHF20L1, ZBTB39, ZNF329, ZXDB, MLX, RNF7, ZNF713, ZCCHC4, ZNF33A, ZNF626, ZNF554, ZNF704, NFKBIA, ZFP82, ZNF57, ZNF772, RNF138, TFDP2, ZNF304, ZNF697, ZNF644, ZNF449, SNIP1, ZNF136, ZNF746, POU2F1, NR2F6, RFXANK, HMGN3, GABPA, ZHX2, TAF11, NFIL3, ZNF787, ZNF41, ZBTB47, IKZF2, NFKB1, ZNF490, SHOX, DACH2, ZNF182, ZMAT1, SMAD3, E2F4, TLE3, ZNF90, ZNF239, ZNF207, ZNF160, ZBTB38, ZNF784, ZNF223, ZNF836, ZNF227, ZNF512B, ZNF611, SMAD5, ZNF583, GLI1, ZNF792, ELF1, GTF2H3, HSF1, ZNF749, ELK1, ZNF773, FOXP1, ZNF846, ZNF337, AFF4, ANKRA2, MAZ, ZNF496, ZNF790, ZNF430, ZNF823, ZNF629, ZNF132, ZNF24, SOX6, MAML3, NMD3, NFKB2, ZNF780B, SP4, ZNF235, ZBTB41, ZNF19, RFX2, ZNF439, RXRA, NR2F2, ZBTB11, MYB, TP53, ZNF257, ZNF233, ZNF33B, KLF3, ID4, RCOR1, ZNF165, ZFYVE1, ELF4, ZNF217, FUBP3, ZNF543, NRIP1, ZNF572, ZNF100, ZIK1, GLI3, ZNF143, ATF4, ZKSCAN3, ZFAT, ZNF778, ZNF558, ZNF420, NCOA3, ZNF460, ZNF135, ZNF684, NFKBIL1, CRTC1, ZBTB7B, RFX5, ZNF18, ZHX1, ZNF747, ZNF267, STAT4, ZFYVE26, ZSCAN18, ZNF775, ZNF766, YBX1, TAF8, PER3, ZNF333, KLF13, ZNF569, RARA, STAT3, GATAD2A, RYBP, ZNF416, ZSCAN16, ZNF180, STAT2, ZNF678, ZBTB43, ZNF266, ZNF681, GZF1, ZNF835, PHF20, ARNT2, ZNF407, ZNF821, NCOA5, ZNF195, ZNF563, NAB1, TAF7, ZFP36, NFX1, ZFP91, POU5F1, ZNF502, VENTX, ZBTB34, ZNF20, ZNF776, ZSCAN12, AHCTF1, KLF10, NFXL1, ZFP37, NFYA, HINFP, ZNF436, KLF12, ZNF711, ERF, ZNF573, SMAD2, ZNF16, SMAD4, ZNF174, MAML2, ZNF692, MIXL1, RBX1, ZKSCAN2, FOXJ2, ZNF248, SIX5, ZNF44, ZNF507, E2F6, PER2, ZNF236, BHLHE40, ZBTB49, ZNF431, IRF2, ZNF785, ZNF860, CREBZF, ZNF559, BCLAF1, ZMYND8, FOXP4, ZNF23, ZNF107, ZNF765, ELK4, FOXJ3, ZNF219, ELF3, ATF5, ZBED1, ZNF623, ZNF362, ZNF783, ZNF468, ESR2, ESRRG, SOX10, ZNF276, ZFP1, ELF2, PATZ1, ZNF561, ZNF761, ZNF491, UBTF, NR4A1, NFKBIZ, ZNF655, ZNF484, ZNF385A, TAF2, SMAD7, ZNF592, ZNF142, NCOA2, SATB2, ZNF200, ZHX3, TAF13, ZNF417, HBP1, ZC3H15, ZNF513, ZNF442, ZNF30, GTF2H1, E2F3, RNF5, ZNF367, RCOR2, AHR, ZFP14, ZNF446, GTF3C5, ZNF275, ZNF695, ZFHX3, ZBTB8A, MXI1, ZNF589, SEH1L, FOXA2, ZNF618, ZFP41, ZNF280D, MYEF2, NCOR2, ZNF786, RUNX2, NFE2L1, E4F1, ZNF518A, ZNF687, ZZEF1, ZBTB10, E2F7, ZNF532, ZNF343, IRX3, ZXDC, ZNF282, ZNF652, GTF2H2, ZNF264, ZNF620, ZNF665, ZNF334, ZNF519, RNF114, ZNF397, ZNF639, ZKSCAN4, ZNF17, ETV6, ZNF768, ATF6B, RNF125, ZNF213, FOXP2, ZSCAN2, ZNF37A, RCOR3, ZBTB26, ZMAT2, ZNF418, ZNHIT1, RNF4, ZNF613, ZNF710, ZRSR2, GTF2E1, NR1D2, XBP1, ZNF70, HIVEP1, CEBPG, ZNF48, ZNF284, ZNF263, ZBED4, ZNF799, ZMAT3, CRX, RXRB, ZNF75D, ZNF300, SOX12, ZNF622, ZNF699, ZKSCAN5, ZNF571, ZNF181, GMEB2, ZNF451, ZNF394, ZNF721, NKRF, ZNF3
Column: elife-26575-supp1.xlsx-TF-Unnamed_14

Genes (856): ZNF384, TLE2, ZNF454, MTF1, ZNF573, ZFY, NCOA1, ZNF490, ZNF585B, ZRSR2, MED27, NR2F2, ZBTB46, GATAD1, ZNF223, TAF7, ZNF169, ZNF783, PBX1, ZNF480, ZNF699, ZNF572, ATF1, RFXANK, RNF4, SOX6, BMAL1, SMAD9, ZNF14, RXRA, ZBTB47, CRTC2, ZNF766, ELF1, ZNF791, ZNF701, ZBTB25, ZNF277, E2F6, FBH1, ZNF502, ZNF439, KLF16, ZNF775, NFX1, ZNF460, TFDP1, ZNF397, ZXDC, ZNF177, SATB2, RFX1, ZNF175, ZNF195, ELF2, ZNF84, ZNF335, ZNF587, NRIP1, ZNF564, ZNF324, ZNF614, GTF2H1, PHF20, SP3, ZNF577, ZNF789, AFF3, ZNF695, ZNF200, MAX, ZZZ3, ZNF567, ZNF48, ZNF680, ZBED4, MZF1, ZNF574, GTF2B, FOXA2, MAML3, ZBTB11, TBX19, SOX7, PHRF1, ZNF667, ZNF527, ZRANB3, ZNF606, ZSCAN18, ZNF860, ZNF629, GTF2F1, ZFP37, ELF3, ZNF486, ZNF367, NR2C1, ZNF689, ZNF440, ZNF607, ZNF808, ZNF410, GZF1, ZC3HAV1, ZNF23, ZNF554, ZNF431, ZFP30, ZNF616, NFKB1, RBBP4, ZNF226, MAML2, ZBTB3, MGA, ZNF821, PHF12, ZNF446, ZNF362, IKZF4, MIXL1, ZNF675, ANKZF1, ZNF568, VENTX, SHOX, ZNF267, ZNF70, SP4, ZNF611, FOXJ3, ZNF280D, ZNF433, ZNF71, ZMYND19, ZFP1, ZNF221, DACH1, ZNF184, ZNF671, ZNF441, ZNF250, PBX2, ZNF22, ZFP14, RNF25, ZNF74, NFKBIZ, ZNF787, ZNF697, SOX4, YAP1, ZNF41, ZNF526, NR4A1, ZSCAN22, ZFP36, HMGN1, SMAD2, FOXN3, ZNF92, MYEF2, ZNF417, TFB2M, GATAD2B, E4F1, JUND, SOX11, NR6A1, STAT6, ZNF146, FIZ1, ZNF749, PER1, ZNF562, ZCCHC3, ZNF500, ZNF721, TFAP4, ZNF107, ZFP91, RCOR3, ZNF595, ZNF117, ZNF75A, ZNF530, ZNF546, SOX13, GTF2H3, FOXJ1, ZNF621, ZNF653, ELK1, ZNF180, RARG, PER3, ZMYND8, PHF6, ZNF566, STAT4, SIX4, ZNF266, ZNF274, TAF8, ZNF510, ZNF585A, ZBTB5, ZNF470, GTF2F2, SOX5, ZZEF1, ZNF630, ZNF777, ZSCAN20, MXD3, SALL2, ZNF747, ZNF264, RYBP, HES2, ZNF682, ZNF610, SMAD6, ZBTB1, PHTF2, ZNF7, PHOX2A, ZNF300, ZBTB26, ZNF765, GLIS2, ZNF624, ZNF615, FOXA1, RCOR2, ZBTB8B, ZNF280B, ZNF718, ZNF346, FUBP1, RFX5, ZNF586, NR1D2, ZNF45, ZNF69, LHX4, ZNF286A, ZBTB12, IRX3, ZNF570, ZNF569, HMGN3, HIF1AN, STAT2, ZNF26, ZFP3, ZNF513, ZNF331, ZBTB41, RNF11, ANKRA2, RBAK, SPIB, RNF125, GLI2, ZNF552, ZNF233, GTF2I, NFATC2, ZNF280C, REST, ZNF33A, PER2, GTF2H2, E2F7, ZNF623, ZNF597, ZNF91, ZNF618, ZNF677, ZNF578, ZNF419, SP2, ZNF549, ZNF646, ZNF76, ZNF764, ZNF358, HOXA6, MRTFB, ZNF506, ZNF385A, FOXO3, ZNF462, ZNF688, ZNF589, ZNF543, ZNF785, ZNF81, CRTC1, ZNF763, ZNF708, UBP1, SP1, EP400, ZNF547, ZCCHC4, KLF3, TCF3, ATF6B, TGIF2, ZBTB7A, IKZF2, ZNF138, ZNF711, STAT1, FOXM1, ZNF418, ZBTB4, ZNF654, FUBP3, TAF10, ATF7, ZBTB17, HIF1A, ZNF282, AFF4, ZNF550, CREBZF, ZNF217, MXI1, ZNF662, ZNF416, ZNF792, ZNF813, GABPB2, SLTM, ZNF256, ZNF292, SMAD3, MEF2A, ZNF222, HOMEZ, ZNF512, AFF2, NCOA2, SATB1, PHF19, POU5F1, ZKSCAN2, ZNF518B, RNF5, RNF138, ZNF710, ZNF557, ZNF16, TFCP2, RLIM, TAF9B, RFX2, ZNF444, ZNF600, USF1, GTF3C3, ELF4, ZNF80, ZNF33B, GTF2E2, ESRRA, ZNF407, ZNF345, NR2F6, ZNF136, ZNF320, ZNF235, ZNF197, ZNHIT1, ZSCAN16, FOXP1, ZNF85, ZC3H15, TAF1, ZNF641, SOX10, PHF14, E2F2, ZNF625, LMX1B, IRF1, FOXP2, TAF15, PREB, ZNF18, TAF9, ZNF768, ZNF311, NKRF, FOXJ2, ZNF461, FOXK1, ZNF620, ZKSCAN1, ZNF497, ZNF148, GMEB1, ZNF205, PHF20L1, POLR1H, ZNF649, ZNF714, ZNF19, ZNF672, HIVEP2, FOXK2, ZBTB34, ZBTB37, ZNF83, RING1, ZNF626, ARNT2, ZNF43, ZBTB40, ZNF281, HELZ, ZNF692, ZHX3, IRF9, ZNF713, ZNF334, ZNF664, ZNF501, ZNF341, NKX2-1, ZNF761, REPIN1, ZNF660, ZNF829, ZFYVE19, ZFX, ZBTB38, ZNF140, ZNF528, HIVEP1, NR2C2, ZNF670, ZMAT1, ZBTB45, YBX1, ZFP82, ZNF17, ZNF354C, E2F5, TAF6, ZNF2, ZNF613, ZFAT, ZNF582, ZNF484, ZNF555, ZNF627, CEBPZ, MDFIC, NFE2L1, SMAD5, ZNF415, GTF3C5, IRF6, ZCRB1, ZNF658, AHR, GTF2H2C, ZNF219, ZSCAN29, TCFL5, YY1, MLX, NR1H3, KLF10, PHF11, ZSCAN21, ZNF181, ZNF561, ZBTB48, ELK4, ZBTB2, SIX5, ZNF234, ZC3H3, ZNF559, ZNF248, ZFP41, ZNF79, CEBPD, DLX3, ZNF451, ZNF512B, ZNF132, CRTC3, ZNF260, NMD3, CITED2, ZNF121, ID4, ZNF182, HNF1A, NFKBIA, POU6F1, ZNF133, ZNF493, ZNF268, ZNF239, ZNF395, RFX3, ZNF778, ZNF639, POU2F1, ZNF254, GTF2E1, ZKSCAN5, ZNF473, ZSCAN12, ZXDA, ZNF799, FOXO4, MAFK, MAFG, ZXDB, ZNF483, RFX7, ZNF354A, GMEB2, MLXIP, ZNF442, JDP2, ZNF551, UBTF, GTF2A1, NFYB, ZNF580, ZNF468, ZNF862, ZNF273, ZNF805, SLIT2, ZFP90, EP300, SMAD1, ZNF786, ZNF275, ZNF10, AHCTF1, CEBPG, CEBPB, ZNF449, ZNF835, TP53, HLTF, AFF1, MYBL1, ZNF746, BHLHE40, SMAD4, ZNF391, CUX1, ZNHIT3, ZNF101, SNIP1, ZNF385D, ZNF99, GLI3, RXRB, ZNF213, ZNF655, ZNF584, ZBTB49, E2F3, NRIP2, ZNF134, HINFP, ZBTB24, ERF, ZNF471, ZNF155, ZMAT2, NRF1, ZFP64, IKZF3, ZNF257, MEF2D, ZNF253, ZNF496, ZNF780A, ZNF207, GTF2A2, ZNF232, ZNF519, ZNF329, ESR2, ZNF644, TAF11, ZNF154, ZNF135, ZNF599, ZNF774, TAF13, ZNF37A, ZNF189, PHF10, ZNF57, NFRKB, ZNF227, ZNF681, CTCF, ZNF24, KLF13, ZNF28, IRF3, ZNF77, HMGN4, FOXN2, RNF114, ZNF782, ZNF772, ATF5, ZMAT3, GABPA, MYCBP, ZHX1, ZNF225, ZNF622, ZNF827, ZNF565, ZNF394, RAI1, ZNF596, ZNF124, ZFYVE27, RNF185, ZNF429, ZFP42, NCOR2, RNF7, ZNF687, SMAD7, MXD1, PBX4, ZNF678, ZNF93, ZNF425, IKZF5, TOX4, ZNF333, ZNF347, ZFYVE26, ZNF665, CREBBP, ZBTB10, CBX3, ZNF793, ZBTB35, SIN3A, GLI1, ZNF251, ZNF443, FOXH1, ZUP1, ATF6, ZNF229, PATZ1, ZNF75D, ZNF32, NRIP3, ZNF436, ZNF287, STAT5B, ZNF583, ZNF619, ZNF202, ZNF8, BCLAF1, FOXP4, NR3C2, ZBTB6, ZBTB7B, ZNF571, E2F4, ILF2, NFIL3, XBP1, ZNF35, RNF166, ZNF790, ZNF142, ZNF846, BCL11A, ZNF776, ZHX2, HBP1, ZNF823, NCOR1, ZNF141, ZNF548, YY2, ZNF44, ZNF350, ZSCAN2, ZRANB2, ZNF836, ZNF382, ZNRF2, TCF20, ZNF212, ZKSCAN3, NFKB2, ZBTB39, NFYA, FOXL1, BCL11B, ZNF780B, KLF7, PHF1, ZNF438, ZNF343, ZNF516, GTF2H4, ZNF594, ZNF263, ATF2, HSF1, TAF1L, ZNF507, NCOA5, ZNF784, ZKSCAN4, ZNF398, ZNF354B, KLF8, ZNF558, ZNF236, ZNF684, NFATC3, ZNF740, ZIK1, ZFP28, BBX, ZNF3, KLF12, TFDP2, PHTF1, NFXL1, ZNF432, ZNF532, DACH2, ZBTB33, NCOA3, IRF2, NAB1, ZFPL1, MYB, ZBED1, ZNF592, ZNF337, ZNF100, RBX1, ZNF652, ZNF160, ESRRG, TLE3, NFKBIL1, ZNF20, ZNF284, ZNF304, ZNF518A, HTATSF1, ZNRF1, TAF5, ZNF404, ZNF430, ZNF214, ZNF696, IRX2, ZNF445, ZNF773, ARNT, ZNF276, TAF2, ZNF485, GABPB1, ZNF700, ZMYND11, ZBTB43, NFE2L2, ZNF529, TFE3, EGR1, HSF2, STAT5A, ZFHX3, ZNF716, NR1D1, SEH1L, ASCC3, NR1H2, NAB2, ZNF491, NCOA4, ZBTB8A, CNBP, ZNF165, CRX, NFAT5, ZFYVE1, ZNF669, ZNF224, ZNF709, RCOR1, ZNF114, STAT3, ZNF691, MAZ, ZNF426, ZNF143, TCF7L1, WDHD1, ZNF674, ZNF581, HES1, ZNF420, ZNF30, ATF4, ZNF317, ZFP2, ELK3, ZNF514, ZNF423, RNF2, GATAD2A, RUNX2, DHX40, USF2, ZNF563, MDFI, ZNF544, MAML1, RNF14, RARA, JUN, MXD4, ETV6, ZNF704, ZNF385C, SIN3B, SOX12, ZNF285, ZNF174
Column: elife-26575-supp1.xlsx-TF-Unnamed_15

Genes (37): KLF15, HMGA2, ETS2, MSX2, IRX1, E2F1, MEIS2, E2F8, IRX6, TGIF1, ZNF98, HMGA1, IRX5, ID1, MYCN, ID3, SALL4, GATA6, MYBL2, ZNF319, ARID3B, RFX6, ID2, ELF5, ETV5, ETV4, NPAS2, ETV1, ZNF492, TCF7, NFE2, SP5, LEF1, SOX9, NFE2L3, CEBPA, HNF1B
Column: elife-26575-supp2.docx-0-Gene_Symbol
Caption: in brackets indicates fold-change over the stalk. * indicates reported mouse tip expression, see **Supplementary file 2**  Transcription Factors with mouse orthologues upregulated > 2 fold in human tips or stalks: evidence for mouse expression pattern (related to Figure 2J and L).DOI: http://dx.doi.org/10.7554/eLife.26575.046

Genes (123): FOXO1, FHL2, SP6, MEF2C, ZNF230, PRDM6, ETV3, SNAI2, HOXA4, HOXA5, NR3C1, ZNF536, HAND2, BCL6, GATA5, ZNF383, NFIC, NPAS3, ZEB2, TBX3, FHL3, MEIS1, TFCP2L1, TSHZ3, KLF11, HIF3A, HIVEP3, SOX21, HOXC4, FHL1, TCF21, TLE1, LMO4, TBX1, TOX3, MYC, HIC1, DLX1, HOXA2, KLF4, NFATC1, FOXF1, KLF5, TCF12, LMO3, TBX4, MEOX2, FOSL2, ZNF385B, BNC1, TCF7L2, CREB3L1, NR2F1, INSM1, ZEB1, TBX2, MAFB, ZNF467, CBX6, NFATC4, ZNF521, KLF6, RUNX1, PPARGC1A, NFIA, ZBTB7C, ASCL1, NFIX, SCAND1, CASZ1, TBX5, PHOX2B, MITF, FOXF2, TSHZ1, ZMAT4, ZFP36L1, MECOM, MYT1, OSR1, GLIS3, CAVIN2, PLAG1, MAF, ZFPM2, HEYL, BNC2, THRB, ZFHX4, TCF4, TFAP2C, ZNF302, THRA, TP63, SOX2, NFIB, CBX4, ETS1, LDB2, ZNF579, HOXB2, ZNF25, BACH2, ZNF324B, POU2F2, HOXB5, TSHZ2, HOXB4, LHX6, GRHL1, PBX3, MEIS3, RORA, MYOCD, PLAGL1, EHF, CREB5, ZBTB20, RUNX1T1, PROX1, SETBP1, HOXA3, HES6
Column: elife-26575-supp2.docx-1-Gene_Symbol

Genes (23): PDGFRA, AQP5, KRT5, PDPN, SOX9, NKX2-1, HMGA2, THY1, FOXJ1, ETV5, TP63, SPRY2, SMN1, HOPX, ID2, HNF1B, SOX2, LPCAT1, FOXA2, FGFR2, PDGFRB, MUC5AC, ABCA3
Column: elife-26575.nxml--Antibody
Caption: in 1% BSA, 5% NDS (normal donkey serum), 0.2% Triton-X in PBS. Primary antibodies (**Table 6**)  Primary antibodiesDOI: http://dx.doi.org/10.7554/eLife.26575.041ABCA3Acetylated tubulin (ACT)AQP5β3-TUBULINCD90E-CADHERINETV5FGFR2FOXA2FOXJ1HMGA1BHMGA2HNF1BHOPXHTI-56HTII-280Human Nuclei (HuNu)ID2KRT5KI67LPCAT1MUC5ACNKX2-1PDGFRAPDGFRBPDPNPECAM (CD31)SCGB1Apro-SFTPCSMASOX2SOX9SPRY2TP63VECAD

Paper: PMC5555721
